Paper: PMC8864212
Gene lists read by software from the paper's tables and supplementary files (Rummagene). Names were converted to human gene symbols, whatever the organism studied; row order is not kept.

Column: 12917_2022_3178_MOESM1_ESM.xlsx-S3-Table_S3_-_mRNA_Probe_Selection
Caption: (Healthy) were randomly selected across all seven populations with the RANDBETWEEN function in Excel 20**1**  Additional file 1: Table S1. Metadata of cattle selected for NanoString nCounter mRNA profiling. Table S2. Quality control information from sample preparation and RNA isolation. Table S3. mRNA probe selection information. Table S4. Differentially expressed genes identified between Healthy vs BRD cattle (fold change directionality in Healthy). Table S5. Differentially expressed genes identified between Treated_1 vs Healthy cattle (fold change directionality in Treated_1). Table S6. Differentially expressed genes identified between Treated_2+ vs Healthy cattle (fold change directionality in Treated_2+). Table S7. Differentially expressed genes identified between Treated_2+ vs Treated_1 cattle (fold change directionality in Treated_2+). Table S8. Levene’s test for homogeneity of variance across all 30 DEGs. Table S9. Selective multiclass receiver operator characteristic (ROC) curve analysis for each study population
Genes (48): KLF17 SPINK5 BGN MCF2L S100A8 IFIT3 SLC18A2 MS4A2 LTF GYPA GP5 GCSAML SPP1 MORF4L1 ALOX5AP MARCO CAMP CPB2 TBC1D25 EIF1 ALOX15 DSP ITGA4 HPGD GZMB KRT10 ANXA4 UBE2Q1 CD27 SERPINB4 IL5RA ALDH1A1 KRT25 MX1 DSG1 IFI6 THY1 BDKRB1 GATA2 LIF ISG15 HERC6 MGARP POMC FAM3B CD177 LRG1 CFB

Column: 12917_2022_3178_MOESM1_ESM.xlsx-S4-Table_S4_-_Differentially_Expressed_Genes_Identified_Between_Healthy_vs_BRD_Cattle_Directionality_in_Healthy
Genes (15): ALOX15 CFB GYPA IL5RA HPGD MCF2L IFI6 GCSAML KLF17 CPB2 DSG1 HERC6 GZMB LRG1 LTF

Column: 12917_2022_3178_MOESM1_ESM.xlsx-S5-Table_S5_-_Differentially_Expressed_Genes_Identified_Between_Treated_1_vs_Healthy_Cattle_Directionality_in_Treated_1
Genes (9): KLF17 IL5RA GZMB GYPA LRG1 LTF HPGD ALOX15 CFB

Column: 12917_2022_3178_MOESM1_ESM.xlsx-S6-Table_S6_-_Differentially_Expressed_Genes_Identified_Between_Treated_2_vs_Healthy_Cattle_Directionality_in_Treated_2
Genes (20): GYPA GZMB IFI6 MS4A2 KRT10 HERC6 MX1 KLF17 SPP1 GCSAML CFB DSP SLC18A2 MCF2L ISG15 BGN DSG1 CPB2 ITGA4 LTF

Column: 12917_2022_3178_MOESM1_ESM.xlsx-S7-Table_S7_-_Differentially_Expressed_Genes_Identified_Between_Treated_2_vs_Treated_1_Cattle_Directionality_in_Treated_2
Genes (14): HPGD LRG1 HERC6 MS4A2 DSG1 ITGA4 CD27 SPP1 SLC18A2 BGN ALDH1A1 MCF2L DSP GCSAML

Column: 12917_2022_3178_MOESM1_ESM.xlsx-S8-Table_S8_-_Levene_s_Test_for_Homogeneity_of_Variance_Across_all_30_DEGs
Genes (26): DSG1 CD27 LRG1 IL5RA HERC6 SLC18A2 MX1 DSP ALDH1A1 KLF17 BGN GCSAML ALOX15 ISG15 ITGA4 GYPA GZMB LTF MCF2L MS4A2 CPB2 HPGD SPP1 IFI6 CFB KRT10
